Paper: PMC11532484
Gene lists read by software from the paper's tables and supplementary files (Rummagene). Names were converted to human gene symbols, whatever the organism studied; row order is not kept.

Column: main.nxml-Table_2-Gene
Genes (18): ABCB11, CHGA, CLDN1, CYP27A1, CYP7A1, CYP7B1, CYP8B1, F11R, LGR5, LYZ, MUC2, NR1H4, OCLN, OLFM4, SI, SLC10A2, SLCO1A2, TJP1
